Paper: PMC12524686
Gene lists read by software from the paper's tables and supplementary files (Rummagene). Names were converted to human gene symbols, whatever the organism studied; row order is not kept.

Column: ijms-26-09530.nxml-Table_3-Gene
Genes (33): ILK, HSPA8, SOX2, PPP2R2A, TIMM29, PPP2CA, TTC7A, HIC2, KRTAP9-6, INTS6, RPL28, HEXIM1, MAPK1, PKN2, YAP1, SAP130, MED15, H2AC25, EIF1, KAT2A, DOCK5, CDK4, ACACA, MTA2, TYRO3, MAP2K1, TUBD1, SCARF2, PRP4K, FASN, ARHGEF5, ASH2L, ARF6

Column: ijms-26-09530.nxml-Table_4-Gene
Genes (18): GFPT1, KLF5, USP9X, ARHGAP29, CAND1, SMARCA4, TRPM7, TFRC, RAB6A, YRDC, SLC2A1, WNK1, EFR3A, SMARCB1, WWTR1, VPS4A, TUBB4B, RIC1
